Paper: PMC4622085
Gene lists read by software from the paper's tables and supplementary files (Rummagene). Names were converted to human gene symbols, whatever the organism studied; row order is not kept.

Column: kmab-07-01-985919.nxml--Antigen
Caption: taking the average of the Koff / Kon ratios determined at different mAb concentrations. **Table 1**  Summary of binding kinetics of 50 mAbsHES1STAT2TGIF1FOXO3L3MBTL4TSC22D4ARID3AZNF18NRF1ZNF639COPS3ZFYVE20PIKFYVECXXC1BATFCEBPEDBX2DVL3BSX
Genes (19): ARID3A BATF BSX CEBPE COPS3 CXXC1 DBX2 DVL3 FOXO3 HES1 L3MBTL4 NRF1 PIKFYVE RBSN STAT2 TGIF1 TSC22D4 ZNF18 ZNF639
